Paper: PMC11731205
Gene lists read by software from the paper's tables and supplementary files (Rummagene). Names were converted to human gene symbols, whatever the organism studied; row order is not kept.

Column: mmc1.xlsx-Table_S1-Unnamed_1
Genes (122): AKAP13, AP3B1, APOBEC3B, APOBEC3H, ARF6, ARHGAP45, ARHGDIB, ARHGEF39, BCAT2, BCL2A1, CCL4, CENPM, CLYBL, CTSH, CYBA, DDX20, DDX3Y, DEPDC1, DHX33, DHX37, DHX38, DOCK10, DOK2, DPH1, E2F2, EBI3, ERAP1, ERGIC1, EXO1, F13A1, FANCA, FBXO7, FKBP2, FUCA2, GEMIN4, GLE1, GSTP1, HEATR1, HLA-DPA1, HMHB1, HMSD, HNRNPUL1, IGSF3, IL10RA, IMMT, INCENP, ITGB2, KDM5D, KIAA0040, KLHDC9, LGALS3, LILRB4, LTA, MAN2B1, MCM10, MCM3, MIS18BP1, MKI67, MOB3A, MRPS34, MTHFD1, MYO1G, MYO3B, NADK, NANS, NCAPD3, NDC80, NDUFAF1, NUP133, NUP210, OAS1, P2RX5, P2RX7, PARP4, PDCD11, PDIA6, PFAS, PGAP6, PLK4, PNP, PPP6R1, PRCP, PUM3, RAI1, RESF1, RPS14, RPS4Y1, RPS6KB2, SIK1, SLAMF1, SLC1A5, SLC35B1, SLC5A6, SON, SP110, SRGN, SRP14, SSR1, STK32C, SWAP70, TAF2, TIAM2, TMSB4Y, TOR3A, TRIM22, TRIM42, TRIP10, TTK, TXNDC11, TYMP, UAP1L1, UBE2G2, UGT2B17, USP15, USP9Y, UTY, WNK1, XRCC1, YIPF1, ZDHHC6, ZNF419, ZNFX1
